Paper: PMC8908043
Source: Rummagene, which extracts columns of genes from supplementary tables. Genes are given as human symbols even where the study used another organism, and not in the table's order.

Column: main.nxml--Gene
Caption: A small number of gene promoters were selected for the gene-specific DNA methylation analysis (**Table 1**)  DNA methylation of CpGs in promoter sequences 2000 bp 5′-upstream of transcription start site (TSS)CDKN2ACDKN1ATP53RASSF1ANEIL1NEIL2OGG1APEX1POLBUNGIL18DNMT3AMANFMAPT
Genes (14): APEX1, CDKN1A, CDKN2A, DNMT3A, IL18, MANF, MAPT, NEIL1, NEIL2, OGG1, POLB, RASSF1, TP53, UNG
